Gene lists read by software from the paper's tables and supplementary files (Rummagene). Names were converted to human gene symbols, whatever the organism studied; row order is not kept.

Genes (13): SERPINE1, POTEE, ANXA5, BLVRB, ACTG1, APOA1, ERI2, PLAUR, ACTB, C6orf58, PPIA, RNF20, SOX21
Column: molce-40-9-685.nxml--MASCOT_ID
Caption: cases, variants of the same protein were found at several locations on the gel. **Table 2**  Differentially abundant proteins between MUHO vs. MHO in VAT. MALDI-TOF mass spectrometry was used to identify the protein spots cut from the 2D-DIGE gelsPOTEESPTN4GDIR1TTHYHSP1PPIAUPARPAI1BLVRBERI2YQ019ANXA5ACTGACTBLEG1GPDAAPOA1CO6A1SBP1CATATO20LBRE1ARNA58SOX21

Paper: PMC5638776
